Paper: PMC5566454
Source: Rummagene, which extracts columns of genes from supplementary tables. Genes are given as human symbols even where the study used another organism, and not in the table's order.

Column: 41598_2017_9335_MOESM6_ESM.csv--gene_symbol
Caption: evidence of differential regulation from at least two of the –omics analyses (Supplementary Table **S5**)  Supplementary Table 5
Genes (48): ADD3, CRTAC1, COL1A2, TPPP3, THY1, DPT, FGF10, COL5A1, GPNMB, AQP1, BGLAP, MAP1A, SSC5D, PODN, ADAMTS4, CLEC3B, TBX4, TINAGL1, WNT5A, TNFSF9, MAP1B, CRIP1, TET1, PTGIS, COL4A2, CXCL12, FGFR2, PXDN, COL1A1, EYA4, SYT8, ANPEP, MATN4, PDLIM1, CHRDL2, S100A4, ADAMTS2, PFKFB3, WNT5B, COL3A1, IGFBP7, GFAP, POSTN, HTRA3, SQOR, CLIC3, COL4A1, PTGES

Column: 41598_2017_9335_MOESM7_ESM.csv--Gene
Caption: expression change for all three genes in independent data (see below and Supplementary Table **S6**)  Supplementary Table 6
Genes (49): CRIP1, WNT5B, MAP1A, PXDN, TBX4, FGFR2, PODN, THY1, SSC5D, PFKFB3, TNFSF9, TINAGL1, AQP1, PDLIM1, EYA4, COL1A1, WNT5A, SYT8, MATN4, ADAMTS2, COL5A1, ADAMTS4, PTGES, DPT, S100A4, TPPP3, IGFBP7, COL4A2, CLIC3, COL1A2, SQOR, HTRA3, ANPEP, CXCL12, TGFBI, FGF10, GFAP, GPNMB, CRTAC1, MAP1B, CLEC3B, TET1, POSTN, PTGIS, ADD3, CHRDL2, COL4A1, BGLAP, COL3A1

Column: 41598_2017_9335_MOESM9_ESM.csv--Gene
Caption: of change in replication data and at least 47% reach nominal significance, Supplementary Table **S8**  Supplementary Table 8
Genes (304): APBB1IP, TLE4, CXCR5, GMPR, MAPK10, NDRG4, ITPR1, COL18A1, IL1R1, PDGFRB, SQOR, PTGFR, LRRC15, CXCL12, S100A9, MICAL2, SULF1, GPR155, CPEB2, TNFRSF9, COL3A1, PPFIBP2, CLEC3B, R3HDML, HDAC9, GJB2, OLFML2B, PINX1, C5AR2, PTGES, DNAJC12, LRRN3, MTUS1, PRR4, SH3RF2, TMEM59L, COL1A2, P4HA3, CRLF1, LRP12, MEOX2, ELN, FGF10, EYA4, SYNPO, MME, GDNF, TMEM45A, SFRP2, ECM2, IFI16, MATN4, TBX3, HOMER2, CIT, SEMA3C, VIT, TNFSF8, MFAP4, FAM78B, SPINT1, ADAMTS4, REP15, KRT17, NECTIN4, SYT8, DNER, CELF2, PLXNA4, PLCXD3, SATB2, CLIC3, GPR157, GPR176, CA12, IGFBP4, GALNT13, OLFM2, HUNK, CDH2, IL1A, CACHD1, NRP1, DKK3, GRIN2D, CD300C, HTRA3, PREX2, SLITRK4, DUSP4, DPT, PAMR1, KANK2, ITGAX, NDUFB8, FAP, ANTXR2, HAO1, CADM1, FAM90A1, CTSZ, ORM1, IL2RA, RARB, SLC2A5, KCNS3, DIRAS1, MAP1B, HTRA1, ROR1, CDH13, KCNA1, SLC37A2, SPOCK3, SEMA5A, EVC, RFLNA, CCR7, PTGER3, BMP1, CHRDL1, PFKFB3, POSTN, COL4A1, FSTL3, THBS2, PLD1, PXDN, ASPN, MXRA5, PCDH18, MYBPH, EFNB2, CCR1, ADAMTS12, SLC8A1, PTGIS, CDON, ABCA2, HEPH, COL8A1, ANPEP, CDYL2, MXRA7, MFSD6, AGAP1, LTBP2, GPR183, PDLIM1, CH25H, SORBS2, EML1, TDRD6, GPNMB, HERC5, SAMD11, TMEM119, PTPRD, TOM1L1, CRTAC1, TENM3, NXPH3, ADGRG2, FOXF1, SSC5D, SORT1, OGN, NBL1, TTC9, ADAMTS14, MXRA8, S100A16, CD4, TGFBI, CYP1A1, CTSB, AGXT, CRIP1, ADCY4, SPARCL1, COBL, KYNU, LOXL2, EVL, VAT1L, ANTXR1, BRSK1, COL4A2, ACKR2, PCSK6, F2RL3, PMCH, MID1, THY1, IGFBP7, RCAN1, AQP1, SYT11, FBLN2, COL5A1, SDK1, RHPN2, VCAN, ZDHHC11, HSD3B7, CXCR4, FYB1, KREMEN1, B4GALT1, PODN, SLC67A1, HLA-DRB1, ELAPOR2, CDHR1, CFD, ODAD3, C6orf132, WNT5B, EPHA3, CAP2, AFAP1L1, MMP19, LTF, PLEKHG1, BASP1, SLPI, CCBE1, NEFM, GPX8, RNF144A, LPL, SLC2A12, ADD3, NPR3, CDC42EP3, HMCN1, CHRDL2, SLIT3, PNMA2, SYNDIG1, WNT5A, OSBPL3, EFNB3, TPPP3, SLC16A6, CFI, SLC16A7, GPR158, MAP1A, NOTCH3, TRPM4, MAMDC2, MAP2, THBS3, CCN5, SPP1, MAN2B1, KL, MTSS1, GFRA2, SLFN11, ARHGAP44, NRIP3, TNFSF9, COL5A2, REL, LSAMP, BMAL2, SEMA4D, CSF2, SLC24A3, SLFN13, RIPK3, ANK2, TREM1, XKR5, SELE, COL1A1, EPDR1, NFATC4, ILDR1, GLRB, ABI3BP, SCD5, RUNX3, MRPS6, NID2, NCAM1, LRRC8E, IL1B, LAMA5, PCDH10, TBX4, SKAP2, TET1, PLXDC1, ADAMTS2, RASEF, COL5A3, TSHZ2, GALNT15, MCAM, RTN2, FHAD1

Column: 41598_2017_9335_MOESM5_ESM.csv--genes
Caption: (DMRs) composed of multiple differentially methylated CpG sites, overlapping 296 unique genes (Supplementary Table **S4**)  Supplementary Table 4
Genes (150): BOC, SCT, GMDS, NFATC1, SPMIP8, MRPL23, ZIC4, ANO1, PXDN, VARS2, TNK1, KCNN4, UMODL1, LRP5, NPHP4, SYTL1, CPXM2, SOFU1, JCAD, NCOR2, SPATA18, S100A4, TNXB, CHID1, SIX1, PTPN6, ANO8, STX2, NDUFS2, MAP1LC3B2, COL1A1, FOXK1, ADAMTS2, STAB1, LTBP4, COL4A1, SKI, WNT5A, TRIM29, PLEKHH3, IQSEC1, FLOT1, LARP1, PLEKHG5, SUSD2, TVP23A, ARL4D, SLC49A3, RLBP1, ARHGEF16, PWWP2B, CCDC102A, SLURP1, INPP5A, IL15RA, AXIN2, TRIM26, NOSTRIN, FGFRL1, PODN, LMX1A, PPP1R18, DLX5, MSX1, GFAP, FAM20C, AQP1, MIDEAS, MAD1L1, TET1, TMPRSS5, SH3TC1, TNFSF9, USP36, BTBD19, PRDM16, DAXX, SPRED3, DHX58, ASPSCR1, COL11A2, HTR1D, FUCA1, SH3BP4, B4GALNT1, C1orf198, WDR18, NFIX, DIP2C, LPP, RXFP4, PITX1, LTBP3, FARP1, RGL3, SEPTIN9, THEM5, ARL5C, MN1, SOX6, MGAT1, EYA4, FOXP4, AMZ1, ECE1, TRIP13, KLHL26, CAMTA1, EHD1, SYNGAP1, C1orf87, CYP26B1, CALHM3, ABCC12, SPON2, PANX3, PLEKHS1, FGFR2, ADAMTS17, PRDM8, PDE2A, IRX3, DOCK9, VAC14, SPART, KCNS1, ZC3H12D, IKZF4, CRTAC1, SPACA6, NOTUM, HCRT, WIPF3, HDAC4, HIP1R, TBX4, LRMDA, CCDC88C, INF2, CREB5, IGDCC4, PFKP, CIMIP1, PERM1, PLXNB1, AHNAK2, BCL6, SGK1, PFKFB3, PIP5K1C

Column: 41598_2017_9335_MOESM13_ESM.csv--GeneName
Caption: Supplementary Table 12
Genes (14): CNMD, ACAN, PRELP, MGP, ROR2, MATN4, PXYLP1, SCIN, CSPG4, MATN3, HSPG2, NID1, SDC2, CCN6

Column: 41598_2017_9335_MOESM14_ESM.csv--Gene
Caption: Supplementary Table 14
Genes (357): WDR46, THOP1, SOX1, C12orf75, MRPL14, MIDN, SLC6A6, PLEKHJ1, ITCH, ATP8B3, DNAH1, MAP1LC3A, PBX2, GAS6, KLF16, TFDP1, SFMBT1, STAB1, VWA7, NR2C2, TXNRD1, SEMA3G, LY6G6F, LSM7, BAK1, NFKBIL1, TP53RK, GPSM3, OCSTAMP, NOTCH4, CLDN1, HACL1, GDF5, TIMM13, GRK1, CFB, ITPR3, TUBGCP3, LPP, MKNK2, CUL4A, ITIH1, MED21, PIK3CG, SENP6, EDEM2, STK11, CDC50A, COL11A2, P3H2, ROMO1, TNF, ZNF556, AKTIP, HSD17B8, PROZ, PNPLA8, CBLL1, ACY1, ATP11A, S1PR4, SLC44A4, BRD2, RBL2, HSP90AB1, ZNF554, DUS4L, NISCH, LTB, XPC, GLT8D2, GNG7, LSM2, MBD3, ZBTB9, UQCR11, LAMB1, EGFL8, MRPS25, BTBD2, POC1A, REP15, GRTP1, STIMATE, SLC29A1, FGFR1OP2, RUNX2, EFNA2, ZNF77, PCID2, DUSP7, COL12A1, PRRT1, NCOA6, SGTA, ALDH1L2, SLC41A2, C6orf47, GPANK1, CHD9, TPRG1, NEU1, DDX39B, PEAK3, TDG, ATP5F1D, BCAP29, GSS, BAG6, ANKRD28, FAM194C, KIFC1, TAP1, SLC39A3, TRIM32, MPIG6B, HLA-DPB1, METTL6, DLD, WHR1, AGPAT1, SPCS1, ABHD17A, ASTN2, HLA-DRA, CIRBP, EYA2, DRC5, PBRM1, ATP6V1G2, NELFE, SCAND1, GNA11, LAMB4, IQCF6, BTNL2, JSRP1, AGER, CAPN11, HCFC2, C2, GNA15, CLIC1, ATF6B, ZBTB12, LY6G5C, AIF1, SH3BP5, SCAMP4, PRKAR2B, TLR9, TEX264, B3GALT4, EHMT2, FKBPL, DCP1A, MCCD1, PSMB9, APPL2, HLA-DRB1, APOM, CDC5L, ADAT3, ATP4B, ZMYND8, PFDN6, NFS1, EPB41L1, PPFIBP1, HSP90B1, HSPA1B, NCR3, RPGRIP1L, HLA-DRB5, CYP21A2, HLA-DQA1, PPM1M, SPAG4, TMPRSS9, GLYCTK, ABHD14B, F7, CLDN16, UQCC5, BTD, WASHC4, ABHD14A, SLC39A7, TM7SF3, FTO, RFT1, LAMP1, SF3A2, MUSTN1, TP53INP2, CACNA1D, STAB2, SYNGAP1, PHF20, NT5DC2, ONECUT3, COX7A2, TCF3, ADAMTSL5, ACSS2, MICB, SLC13A3, TMEM63B, MICA, NFKBIE, NFYB, CSNK1G2, IRX3, PTHLH, NOPCHAP1, RASA3, PSMB8, DAXX, GAMT, TRPC4AP, KLHL42, NT5DC3, REXO1, SKIC2, GRM2, ITIH4, ZBTB22, HLA-DMB, MOB3A, SULF2, EIF6, TMEM255B, ADPRHL1, CEP250, VPS52, AP3D1, DAZAP1, THAP5, SLC35B2, OAZ1, EID3, DIRAS1, SPATS1, RNF5, AARS2, RPS18, SACK1C, RBM12, SUPT3H, TAP2, MCF2L, DYNLRB1, TAPBP, TLE2, GALNT15, PHF7, AAR2, RBM39, CUTA, CAPN7, GGT7, C4B, UQCC6, NCOA3, RPS15, VARS1, AMH, LMNB2, SPPL2B, PROCR, COLQ, RXRB, GNL3, MEX3D, FILIP1, TP63, HLA-DMA, GPR62, TNXB, CHST11, CSNK2B, WDR82, DCUN1D2, C19orf25, ERGIC3, ZNF555, PPT2, DXO, FAM174C, IL1RAP, ITIH3, PIGU, TNNC1, HLA-DPA1, LY6G5B, RGL2, CPNE1, PRKCD, NRCAM, TWF2, MYO6, REEP6, HLA-DRB3, MRPS35, HSPA1A, PCBP4, TLE6, MYH7B, SLC9D1, CCDC91, DOT1L, CBARP, LSM3, FGD5, RBSN, MMP24OS, RING1, RRP9, INTS13, LTA, PHF1, CCDC174, HLA-DOA, C4A, DDAH2, DLGAP4, SLC26A4, COG5, SLC2A10, EAF1, ZNF57, ZNF334, F10, HBP1, HLA-DQB1, TLE5, APC2, LINGO3, NEK4, TKT, GRIP2, UQCC1, PARP3, BMAL2, GLT8D1, NDUFS7, ALAS1, STK38L, MSH5, RPL29, PRRC2A, PAPPA, ABHD16A, HSPA1L, GADD45B, BAP1, CCDC71L
